Gene lists read by software from the paper's tables and supplementary files (Rummagene). Names were converted to human gene symbols, whatever the organism studied; row order is not kept.

Genes (18): GATA3, TBX21, CXCL13, CXCR5, GZMH, IL2RA, MAF, PDCD1, CCL5, GZMB, TIGIT, CCR2, CD8A, ICOS, CD27, PRF1, GZMA, CTLA4
Column: 41467_2025_63935_MOESM1_ESM.pdf-0-Unnamed_3

Genes (29): CXCL9, KRT14, ACTA2, LYZ, KRT19, PIP, PDPN, ICAM1, CDH5, BPIFB2, CD82, CCL2, MUC5B, CCL19, TNFSF13B, THY1, VCAM1, CD34, CCL21, CAV1, KRT5, EPCAM, TNC, TFCP2L1, CCL8, CEACAM6, MCAM, MUC7, TP63
Column: 41467_2025_63935_MOESM1_ESM.pdf-1-Unnamed_1

Genes (296): ANXA1, H1-10, PPP6R1, FOXO1, TAF10, NCK2, TAGLN2, ITM2C, STAM, PIM2, SGK1, HNRNPL, MTHFD2, PABPN1, TPM4, H2AZ1, LIMD2, CD74, RNF213, TGIF1, ABLIM1, MFHAS1, HOPX, HNRNPD, GZMA, PHACTR2, UBE2M, TPI1, NFKBIZ, LMNB1, RNF139, LMNA, EPSTI1, CKS2, DUSP4, SRSF2, CITED2, NR3C1, TNFAIP3, UBE2R2, ZNF831, S100A6, TIGIT, NKG7, GBP5, ZFP36, RNPEPL1, CTLA4, FTH1, NFKB1, PABPC1, MIDN, EIF5A, NASP, ACTB, DUSP5, GPR25, ABHD17A, STK24, S100A10, BIRC3, BOD1L1, DUSP1, PRMT9, CISH, PDIA6, MACF1, ARID5B, MYH9, TMPO, DDX3X, CD27, P4HB, LTB, MXD4, DUSP2, SOCS3, GPR183, IGFBP4, TAGAP, TNFSF8, GNB1, SOCS1, FKBP2, STAT1, GNAI2, SH2D1A, TCF7, RILPL2, CALR, KLF2, CLU, CD28, YWHAQ, DGKZ, BTG2, PTGER4, HERPUD1, RGS1, HLA-DQB1, P2RY8, RBM38, TOX2, NDUFV2, RBPJ, ANXA2, SEC11C, TIPARP, CCL5, KDSR, TOX, IGFLR1, PBXIP1, NPC2, CXCL13, GRK6, IFNG, ETV7, GAPDH, SUB1, CORO1A, PGAM1, FOSB, IFI44L, GPR65, EEF2, TSPAN2, CREM, WDR1, GBP4, FBLN7, H1-3, PTPN11, CD7, FRMD4B, H4C3, LIMA1, BHLHE40, ZFP36L2, EEF1A1, CD81, CXCR4, MAP2K2, FKBP5, XBP1, CD63, TRIM28, TSC22D3, TNFRSF1B, JUNB, IL32, ITM2A, NFKBIA, KHDRBS1, PIM3, SMAP2, S100A4, PASK, CDKN1A, FABP5, YPEL3, SKIL, ENO1, MX1, FCMR, PPP1R15A, AHNAK, PKM, OAS1, PFN1, LIMS1, BTG1, KMT2A, HECA, MAL, PIP4K2A, IL7R, RGCC, RGS2, TGFB1, ZNF331, PHPT1, SLC38A2, GLCCI1, LFNG, PNRC1, GLS, NDFIP2, BCL2A1, CFL1, CSNK1G2, SESN3, PDCD1, CAPG, REL, ZC3H12A, RAB11FIP1, TUBB, MBD2, HSPA1B, CXCR6, TXN, NR4A1, R3HDM2, PHTF2, GMIP, CRIP2, TENT5C, SAT1, SMCO4, IFI44, IL6R, GRK2, CHMP1B, PABPC4, DDIT4, JUND, JAK3, TPT1, TMEM259, UBALD2, TIFA, SELL, NIN, MZT2B, MAF, LGALS3, MCL1, PTTG1, SLC25A5, RNF19A, JUN, TBC1D4, DNMT1, TSPYL2, SIAH2, INSIG1, YPEL5, TMSB4X, UBE2S, HLA-DRB5, ZFP36L1, DNPH1, CD82, CTSW, HSP90B1, CKAP2, XAF1, NAMPT, GSTP1, TNFRSF4, CRIP1, CD52, FOS, ARPC1B, CD5, PLIN2, IL6ST, SLC2A3, GNAS, TNFRSF18, HLA-DQA1, CCR7, DNAJB1, CTSB, NME2, SRGN, ARL4C, CSRNP1, CDV3, LDHA, SIRPG, TRAT1, CYCS, BAX, TLE5, LGALS1, NFKB2, ALYREF, LEF1, ASB2, ICOS, CD6, IER2, CD69, CCND2, COTL1, SPOCK2, BATF, AREG, NR4A2, S100A11, SFPQ, VIM, LDLRAD4, KLRB1
Column: 41467_2025_63935_MOESM4_ESM.xlsx-CD4T-Unnamed_5

Genes (255): LIMS1, CORO1B, CDC25B, NELL2, PTMS, TSPYL2, CCL4, SEC11C, XBP1, MT2A, COTL1, RGS2, SLC25A5, BCL2A1, UQCC2, HSPA5, CAPG, P4HB, S100A6, XCL2, AREG, CHMP1B, YWHAQ, CCL5, ACTB, GLUL, XAF1, IL7R, LDLRAD4, F2R, RGCC, TMSB10, CCL3L1, TSC22D3, GBP5, YPEL3, ZFP36L1, HLA-DQA1, TGIF1, BTG2, ZFP36L2, KLRB1, PRMT9, AOAH, CDKN1A, TAGAP, GPR183, TPT1, HSPA1A, PABPN1, TUBB2A, RNF213, CD81, SRGN, PHPT1, IL32, HEBP2, DUSP2, MAP3K8, BTG1, XCL1, HSP90B1, RNF19A, NR4A2, PKM, SIRPG, TXNDC17, AHNAK, GPR25, TIGIT, FCMR, GNAI2, GADD45B, WDR1, CCL4L2, CDK2AP2, NME2, PTGDR, RNPEPL1, IER2, EEF1A1, GAPDH, BIRC3, CXCR6, RGS1, MYADM, ITM2A, HNRNPL, CD52, KHDRBS1, CTSW, GZMK, SPOCK2, SUB1, ICOS, EIF5A, TMPO, SOCS3, EPSTI1, GZMA, JAK3, ISG20, IFI6, PIP4K2A, H2AZ1, S100A11, MYH9, CD69, MCL1, TOB1, FTH1, KLF6, ATOX1, ENO1, GLS, CSRNP1, YPEL5, FOS, NASP, PNRC1, SLC2A3, IFNG, PTTG1, CD8A, GNAS, ZFP36, PTGER4, DDIT4, TNF, GSTP1, KLRC2, HLA-DRB5, CKS2, TPM4, ANXA1, JUND, CSF1, NDUFV2, TXN, HLA-DPA1, ZC3H12A, NUCB2, KMT2A, GRK2, SOCS1, LGALS1, RBM38, TNFSF9, IFI44, TMSB4X, STAT1, JPT1, FASLG, PABPC1, SLC38A2, CD27, H1-10, CXCR4, ARL4A, ARPC1B, CREM, HSPD1, TUBB4B, KLF13, INSIG1, C12orf75, H4C3, ZNF331, ZNF683, PPIA, ISG15, HLA-DRA, NFKBIA, FOSB, MX1, BOD1L1, S100A4, CRIP1, HOPX, SFPQ, DDX3X, HLA-DPB1, H2AJ, CD5, SRSF2, PIM1, SAT1, DUSP4, TENT5C, TAF10, HSP90AB1, BHLHE40, TNFRSF1B, CD63, HSPA1B, GBP1, TIPARP, TOX, FKBP2, DDX39A, TAGLN2, DUSP1, YWHAH, HLA-DRB1, ID2, LAG3, CCND2, FKBP11, PPP6R1, CD28, DNAJB1, CRTAM, MZT2B, S100A10, CYCS, PDCD1, CD82, ARL4C, IRF1, JUN, KLRC3, VIM, LTB, CORO1A, PIM3, HERPUD1, TCF7, CLDND1, IFI44L, MACF1, MIDN, CTSC, EEF2, PRDX3, GPR65, CD74, RIPOR2, ITM2C, PPP1R15A, KLRK1, LGALS3, PBXIP1, CD8B2, HLA-DQB1, PFN1, PDIA6, JUNB, GRK6, CD8B, CRIP2, TNFAIP3, PLSCR1, CD6, LDHA, CALR
Column: 41467_2025_63935_MOESM4_ESM.xlsx-CD8T-Unnamed_5

Genes (416): MIDEAS, LFNG, TMEM131L, CLEC2D, IFI30, ITGB1, LYN, S100A10, ETS1, HLA-DMB, CADM1, RASGRP2, VPREB3, CAV1, BCL7A, PARP14, REL, KDM6B, PKIG, ID3, ARL4A, MATK, DUSP5, PAX5, BCL6, BCL2A1, GBP4, HSPA1A, RALGAPA1, HLA-DQA1, NR4A3, ARHGAP17, BLK, CYBB, CSRNP1, DDX3X, TUBA1C, RASGEF1B, YBX3, LMF1, MS4A1, LCP1, IL21R, ELL3, TLN1, AHNAK, ANKRD44, ITGA6, RFTN1, SLC2A3, DSP, LY9, WARS1, CKAP2, SDCBP, DCK, LDLRAD4, ODC1, ARRDC2, JSRP1, LMNA, RIPOR2, UCP2, ZFP36L2, CD72, GGH, NR4A1, NOPCHAP1, KLF10, HLA-DRB5, TASL, IRF8, FMNL3, PLAAT2, RASSF2, SSPN, SYK, JUND, HMGN2, LIMD2, ARMH1, HSPA1B, SLC3A2, RUBCNL, TRIM22, SNX9, NCR3, DDIT4, CTSH, PMAIP1, CD19, HLA-DOA, FAM53B, TSPYL2, CIITA, GAS6, SFPQ, CTSZ, CLEC17A, CCND3, VEGFB, DUSP1, ERN1, PARVG, KLF6, COL9A3, BCAS2, SLC44A2, SEMA7A, SKIL, UBE2S, CR2, BACH2, MPEG1, APOBEC3B, TXNIP, CTSW, IFI6, JUP, MT2A, EVL, LTB, PERP, SPINK2, AFF3, CCNH, BCAS4, LCK, STAT1, PLEKHG1, IFI44L, CCR10, SERTAD1, RHOH, OSBPL3, FOXO1, GADD45B, NSMCE3, ABCG1, GMIP, OGFRL1, MT1E, TLR10, CNR2, CD84, HVCN1, CD81, TLE5, STAT6, ALYREF, NUAK2, TAMALIN, SELL, LY86, PHACTR1, CD40, SPIB, BCL2, ITGB2, CREM, SEPTIN10, NFKBID, SAMSN1, UTRN, WSB1, METRNL, CD200, AP1B1, ARHGAP9, TRAM2, DUSP6, C1orf162, SPOCK2, ITGA8, TNFRSF13C, ASXL1, HLA-DPB1, ZP3, CYB561A3, PPP1R18, PTPRC, NDUFAF6, RBBP6, RGS1, TSPAN33, GRK2, MARCKSL1, IFITM1, SERPINB9, LAPTM5, ARHGAP45, SATB1, MAP4K4, MBP, TGFB1, HSP90AA1, MDK, HLA-DRA, ISG15, SEPTIN9, TRIB1, NDE1, BANK1, HHEX, MAPRE2, TTN, SESN3, TGIF1, FCMR, ZNF331, BCL9L, SMAD3, CEMIP2, FCER2, NFKBIZ, HMGA1, FCRLA, GPR25, RGCC, MGAT5, TUBA1A, MCL1, CXCR4, SIPA1, NFKB1, CHI3L2, PPP1R15A, ARL4C, YPEL3, MX1, KIF20B, MKNK2, PSAT1, ATF5, MARCHF1, HLA-DQB1, CERCAM, BTG1, TAGAP, PPP1R14B, GPRC5D, HLA-DMA, POU2F2, FCRL3, NENF, PIK3CD, LTA, H4C3, MTSS1, FNBP1, ABLIM1, EGR3, NFATC1, CD1C, FAS, IL4R, YPEL5, MIDN, TSC22D3, FAM107B, NR4A2, BIRC3, STK17A, CD82, MTHFD2, FGL2, GNAI2, TRAF5, SUN2, GPR65, DEK, KLF2, ABCB9, CALHM6, TBCC, PIK3AP1, APP, STAP1, TRAF4, ITPR1, S100A13, LMO2, PDE4B, FAM117B, ICAM4, CCDC88A, RUNX1, GGA2, B4GALT1, CD52, CD22, GPR18, RB1, LGALS9, SMAP2, MT1F, S1PR1, PARP15, CARD11, PLAC8, CTHRC1, SWAP70, XAF1, FCRL1, CD79B, CSK, DENND2D, UBALD2, PECAM1, TMC8, NRIP1, CD37, ALOX5AP, PRDM1, FOSB, RGS16, NIBAN3, HLA-DPA1, PHGDH, MYO1E, COTL1, CKS2, BCL11A, RILPL2, CHMP1B, IFI27L1, RAMP2, RHOB, NRARP, ARF6, GPR183, LBH, CCR6, SASH3, CNN2, LYSMD2, MAP3K8, SAT1, PIM3, AREG, TCL1A, FOXP1, ZFP36L1, SCIMP, AMPD1, ARAP2, RASGRP3, TUBA1B, PRKCB, PLAUR, INPP5D, HSPB1, FAM177B, TNF, VAV3, DDIT3, STAG3, CD69, SPI1, CORO1A, DTX1, BASP1, IL32, TSC22D2, ANKRD37, PLD4, SIGLEC10, SP110, TGFBR2, CXCR5, IER5, RBM38, ARHGAP24, GNA13, ADAM28, ZEB2, MBNL1, ATP1B1, RAB11FIP1, LGMN, CCNG2, SOCS3, LYL1, HLA-DRB1, OTUD1, RCSD1, GAPT, CXCR3, DENND6B, DAAM1, PTGER4, CTSF, LAT2, COL19A1, PIK3IP1, CCR7, QPCT, DUSP2, CD24, ETV3, CDKN2D, CD83, EIF1AY, TRIM38, PNRC1, ZBTB10, PREX1, MYH9, TMSB4X, FHL1, PDE7A, IER2, SORL1, IRF1, RESF1, PLAAT4
Column: 41467_2025_63935_MOESM4_ESM.xlsx-B_Memory-Unnamed_5

Genes (240): ATP1B1, GNAI2, POLR1F, NR4A1, TASL, PLAAT4, STAT1, CCR2, KLF6, CERCAM, MOXD1, RBBP6, RNASE6, ZFAND5, CCDC88A, SOCS3, PIM1, SKIL, RGS2, HSP90AA1, ZP3, TUBA1C, HSPA1A, FHL1, INSIG1, HMGA1, GAS6, GTSF1, UCHL1, KRT18, MYADM, DNAJB1, RCSD1, TOR3A, PHACTR1, TGFB1, PLTP, BHLHE41, LMF1, HLA-DMA, LMNA, CD40, ZNF331, DUSP5, NARF, PRR7, BCL2, KLF10, TNFAIP3, RHOB, GPRC5D, PAIP2B, CCL3, PDE4B, KLF2, MDK, ZG16B, PHGDH, IFI6, CLEC2B, ITGA8, MEF2B, TAF9, CITED2, TUBA1B, UCP2, GGH, CD37, H4C3, EGR1, ODC1, CD52, IFITM1, ARL4A, HSPB1, CXCR3, AHNAK, PTCH2, CIBAR2, NOPCHAP1, SLC22A17, EIF4A3, MS4A1, TMSB4X, YPEL3, WSB1, LGMN, ATF5, MLLT3, CXCR4, HLA-DRB5, RB1, MX1, DDIT4, CD79B, H2AC19, SAT1, DAAM1, SERTAD1, RASGRP3, TRIB1, PSAT1, ITGB7, CTSF, GPR15, LIMD2, TBCC, PNRC1, XAF1, NENF, BTG1, CD69, NR4A2, ENTPD1, CD38, MYH9, OSBPL3, HERC5, AMPD1, MTHFD2, PLEK, CADM1, ZFP36L2, TMEM176B, LY9, H1-3, HMGN2, MCL1, DPEP1, PCK2, PPP1R18, JSRP1, MT2A, SEPTIN9, ISG15, PIM3, CTSH, TUBA4A, ARF6, HVCN1, CORO1A, CD81, BCAS2, PLAUR, CAV1, S100A10, DMKN, TSC22D3, IFI27L1, ICAM4, MARCKS, GLA, SLC1A5, SYK, RAMP2, COBLL1, ANKRD37, CTSZ, SMAP2, CD82, FCMR, RHOH, RGS1, MAP3K8, RANBP2, TXNIP, ASS1, SLAMF1, GRN, ZFP36L1, SMOC1, STK17A, PLA2G2D, ERN1, IER2, TLE5, HLA-DQB1, SRM, SDCBP, SLC3A2, CNN2, CCR10, ADAM28, LAPTM5, ZC3H12A, SFPQ, PPP1R15A, DENND6B, PERP, IRAG2, DUSP2, YPEL5, RGS16, TMEM176A, NOTCH2NLB, BIRC3, TCN2, SPINK2, H1-10, GADD45B, RGCC, CTHRC1, CSRNP1, TRAF4, FNBP1, CCND3, TUBB, PIM2, HLA-DPA1, TMEM156, TGFBR3L, FCRLA, SEPTIN10, HSPA1B, QPCT, FAM107B, PRDM1, SQSTM1, HLA-DQA1, CDKN1A, ZNF296, DEPTOR, HLA-DQA2, JUND, H1-4, TUBB4B, NAMPT, DUSP1, TSPYL2, POU2F2, HLA-DRA, EHMT1, HLA-DRB1, ITGB1, IER3, FCRL2, TRAM2, STAP1, APOBEC3B, CST3
Column: 41467_2025_63935_MOESM4_ESM.xlsx-B_Plasma-Unnamed_5

Genes (440): RNASE4, KAZALD1, H2AC19, CEP41, HMGCS1, DHRS7, TCIM, HPSE, GALNT6, DNAJC10, SCGB2A1, FMO5, MT1X, SCCPDH, FAM3B, CLDN4, HSPA1A, MUC5B, CES1, CXCL3, BCKDHB, BHLHE40, CITED2, CRISP2, GALNT7, SLC26A2, HSPA1B, MT1F, FMOD, MUC16, FCGBP, HLA-DRA, AIF1L, MIA3, GATA3, SERPINA1, MX1, FBXO32, DEGS2, C11orf24, ID3, SLC12A2, LCN2, FAM20A, SQLE, MFGE8, ST3GAL1, TSPAN8, DEFB1, PHLDA1, HLA-DPB1, SERPINA3, SCNN1A, ANKRD37, EGLN3, BTG2, CEACAM6, PCSK1N, ISG20, LHFPL7, CCND2, ARFGEF3, DMBT1, BPIFB2, CHAD, FAM177B, FOS, SAA2, SMAD9, PLAUR, SERPINB1, SEC16A, TESC, SLC44A4, ATF3, ATP6V0E2, HES1, NKX3-1, TNFSF13, GADD45B, HLA-DRB5, ELL2, CPD, VSIG2, PSMB9, SBF1, TPM1, NPDC1, GNMT, TUBB2A, CSN3, FOXA1, NUPR2, NUPR1, ODAM, GNAS, NAMPT, STAT1, DUSP4, NFKBIA, CD83, CREB3L4, B3GNT5, CD74, F5, CRYM, ZFP36L2, SCD, MAGED2, MED24, PRR27, ADAM9, HERPUD1, ACTR3B, TMEM258, PEBP4, TIMP1, ROPN1, SMR3B, C19orf33, FAM3D, QPRT, GADD45G, IFI27, GLYATL2, NCALD, QSOX1, KLK11, CPE, IFITM3, EDN3, ELF3, XBP1, CD24, UBE2L6, SLC16A14, GALE, RGCC, MAFF, ENTPD8, MSMO1, CMTM8, ITM2C, KCNN4, MUC15, GCNT3, EMP2, ERN2, PLA2R1, PRR4, ASCL2, KRT7, DNASE2B, B3GNT2, TFF3, IER2, GAS6, CCDC15, IRS2, PTN, S100A6, PTPRN2, CCL28, FABP5, ALDH1A1, MANF, LY96, SEL1L3, BCAS1, AMY1C, EFNA1, SAMHD1, HLA-A, FOSB, CSRP2, SLC31A2, STATH, MDK, MGLL, PKN1, VSIG10L, ERMN, MT2A, CGREF1, DNAJB1, NHERF2, KIAA0040, PTGER3, ASB9, MZT2B, IFI6, ANXA1, S100A1, MGP, NR4A1, CDKN1A, MAST4, MUC20, NOXO1, KLF4, H1-4, RHCG, TSPAN3, DBI, MYDGF, CXCL17, GJB2, C5orf46, WFDC2, CLDN10, SOD2, ROPN1B, PRSS23, CYB561, NUDT8, TOX3, CMBL, IFIT1, LGALS1, FAM107A, TMED3, ELF5, IFI44L, NICOL1, FDCSP, FBP1, KRT19, ITGA2, CALD1, HLA-E, TMEM178A, SOD3, MT1E, MAMDC2, TMPRSS11E, IFI30, PRSS21, TM9SF3, SEC11C, NXPE2, RARRES1, NDRG2, AGR2, ADIRF, FUT2, KRT23, PRSS27, ASRGL1, CAPN12, FOLR1, LFNG, SERTAD1, PTH2R, HLA-C, RNASE1, CEBPD, PDZK1IP1, B2M, ANG, CST3, CXCL5, H2BC12, SECISBP2L, CYBA, PLAAT4, ANKRD36C, PON3, GFPT1, CP, C1QTNF1, GLRX, TCN1, TFCP2L1, SRARP, PODXL2, SFN, TUSC3, NR4A2, IER3, RTN1, CFB, ARG2, UGT2B7, GALNT3, HLA-F, STARD10, PPP1R1B, LY6E, F3, PMEPA1, SLC35A1, HTRA1, HMGCS2, IRF1, LRRC26, NPY1R, PDLIM4, MGST1, GALNT5, RNF39, KLF6, TNFSF15, APIP, HLA-DMA, UQCRQ, EIF4EBP1, MUC19, INPP5D, CHRM1, GK, SDF2L1, DPP4, TXNL4A, CES3, HLA-DRB1, SPDEF, RASD1, FKBP2, CHPT1, PAPSS2, ID1, KLK12, KDELR3, SMIM31, MCFD2, CXCL2, SCPEP1, NFKBIZ, SAT1, APCDD1L, GSTP1, RHCE, GALNT12, SFRP1, SVOPL, PI3, KCNMA1, CALML5, STEAP1, TM7SF2, SEMA3E, NOTCH2NLB, SCGB3A1, S100P, PSAT1, TRPM4, PAIP2B, NQO1, SLC6A14, EGR1, EIF1AY, DUSP1, TAP1, ACLY, KCNE3, LMCD1, SLC9D1, SLC13A2, MSMB, GSTM1, JUNB, CLU, MEST, SAA1, CSRP1, PHB1, S100A10, CAPN9, PPP1R15A, BPIFB1, ARHGDIB, PLCB4, ISG15, RHOB, CDC42EP5, ATP2A3, HLA-B, ME1, LPO, LTF, HSD17B2, TM4SF1, TENT5A, PIGR, CRELD2, CTSC, HLA-DPA1, AQP5, TFF1, SLC37A2, TSPAN1, CLDN3, LMAN1L, GPX8, MESP1, SDR16C5, GOLM1, DERL3, SNCA, MIPEP, FAM107B, CHI3L2, GSN, OPRPN, F2R, FUT3, ALCAM, PTCH2, EDEM3, SH3BP4, TNFSF10, AGR3, FASN, FKBP11, NENF, ST6GALNAC1, TF, JUN, PLTP, RHD, OAS1, ZFP36, P4HB, TMSB4X, CALB2, GPRC5A, IBTK, CLDN22, INSIG1, NCOA7, CYB5R2, C6orf58, STEAP4, BSPRY, PKIB, HEY1, PRDX4, ATP2C2, SGK1, CA2
Column: 41467_2025_63935_MOESM4_ESM.xlsx-Acinar-Unnamed_5

Genes (215): SEC11C, SCGB1D2, HSD11B2, CEBPD, CST3, GCNT3, S100A6, KRT14, SLC34A2, FSCN1, JUN, SMIM5, CMTM8, CXCL2, WFDC2, GSTP1, SERPINA3, CP, PALM2AKAP2, KLF6, TFPI2, KLK11, CA12, NUPR1, PDZK1IP1, HS3ST1, FOXI1, IFI30, KRT13, JUNB, SAA2, PHLDA1, S100A4, RGCC, NR4A2, TNFRSF12A, AKR1B1, DNAJC10, CALML5, PI3, NGFR, IGFBP5, GPRC6A, HES1, MFGE8, CD74, EGR1, MT1E, IGF1, DEFB1, TUBB6, NCALD, BST2, KRT23, TMEM258, JUND, XBP1, HSPB1, HLA-DQB1, B3GNT2, GOLM1, ATP6V1G3, SERPING1, THBS1, RCAN2, C12orf75, IFITM1, EIF1AY, LTF, PLCXD2, FKBP11, SDCBP2, TMEM265, RBP1, C5orf46, IFI27, SDC2, UBE2L6, FDCSP, ID3, ATP6V0A4, MDK, CHI3L2, RERG, NUPR2, CENPW, MAP1B, TIMP1, SCNN1B, SLC6A14, LSP1, PRR4, FAM107B, BSND, WLS, MUC1, NFKBIA, IFI6, MT2A, LCN2, ASCL3, HLA-C, GNG11, PPP1R1B, SAA1, TFPI, ZFP36, CALML3, CCL28, TXNL4A, DBI, CLCNKB, LGALS1, COX7A1, DMRT2, VIM, DUSP1, FKBP2, ANXA1, CYP51A1, FOSB, AQP5, PIGR, HLA-E, IL32, SLC4A11, NENF, FAM3D, HLA-A, PSMB9, KRT6B, A1BG, SDF2L1, HLA-DRB5, TFF3, ARRDC2, DUSP2, AKR1C3, ELF5, HES4, TMPRSS11E, ADIRF, KCNN4, ITIH5, HEPACAM2, SOX4, MTSS1, KLK1, B2M, HLA-DPB1, TFCP2L1, UQCRQ, FHL2, GLRX, HLA-DMA, FXYD2, GSTM1, SKAP1, GPX3, MUC16, IFITM3, HLA-F, IRF1, TENT5A, CYBA, MUC20, NR4A1, CXCL17, HLA-DRA, FAM162B, HLA-DPA1, RARRES2, DGKI, HLA-DQA1, RAMP2, AGR2, C19orf33, MIA, WDR72, MAL, TCN1, CLDN10, RDH10, SCGB2A2, ATP6V1C2, NHERF2, TMSB4X, BTG2, ATP6V0D2, HLA-B, IER2, TMEM213, SCGB3A1, SCIN, HLA-DRB1, FMO1, PTPRE, CYB561, TAP1, C3, MESP1, HERPUD1, S100A1, AKR1C1, MZT2B, FOS, CLU, CKB, RARRES1, CFTR, CLNK, MANF, MGP, GADD45G, NFKBIZ
Column: 41467_2025_63935_MOESM4_ESM.xlsx-Duct-Unnamed_5

Genes (136): CAMP, TPM2, LAMB3, COL14A1, TNFSF10, TFF3, XBP1, CLDN10, GSTP1, MANF, MCFD2, SLC31A2, KRT19, CD2, KRT5, WFDC2, FOLR1, LCN2, KRT23, CXCL17, EFEMP1, CTSW, LRRC26, ATF3, FKBP2, HSPA1A, MGLL, EIF4EBP1, CLDN3, TM4SF1, SAT1, S100A2, CALD1, DBI, CD74, PHB1, MDK, SCPEP1, ANG, LTF, IL7R, STATH, MUC5B, RNASE4, IFITM3, PLTP, MYDGF, SCGB1D2, UQCRQ, JUN, CLU, PRDX4, IGFBP7, KRT14, CLDN4, DUSP1, IFI27, FYB1, SAA1, PALLD, P4HB, CEACAM6, TCN1, TENT5A, CCND1, SDF2L1, HERPUD1, TIMP1, SPARC, FCGBP, RBP1, MYL9, RHOB, GNAS, MUC19, PRR4, FDCSP, PRSS23, TMEM258, FKBP11, CORO1A, RGCC, FOS, IFI6, AGR2, GSN, FAM3D, SFN, MGST1, DHRS7, KRT17, NDRG2, DEFB1, JCHAIN, PHLDA1, CA2, TMED3, AQP5, CD37, TMEM176A, PTPRCAP, TCIM, RASD1, NANS, CST3, PDZK1IP1, SCGB3A1, NPDC1, COX7A1, SPARCL1, IL32, INSIG1, PDLIM1, TESC, CD24, CRYAB, IFI44L, ODAM, SEC11C, TSPAN3, CCL28, HSPB1, KRT7, MT1E, PLPP3, ANKRD37, C1R, SERPING1, CCL5, HSPA1B, TIMP3, S100A1, NUPR1, MAGED2, BPIFB2, PIGR
Column: 41467_2025_63935_MOESM4_ESM.xlsx-Fibroblast-Unnamed_5

Genes (317): MID1IP1, IRF1, NUCKS1, FTL, SEC11C, IFIT3, CPM, ELL2, MGST3, ACP5, TXN, PSAP, PKIB, SERPINF1, CCL18, TNS1, ATF3, CYB5R3, CD68, ARHGAP10, DRAM1, MCRIP2, CD72, ACOT2, LGMN, GSTM1, ENO1, TMEM37, CD81, ISOC2, ACTN1, ANPEP, ATP6V0C, HSD17B14, CD63, ASAH1, CEBPB, MAGED2, DNPH1, PLD3, B3GNT2, MATK, CD207, MITF, TLR10, ACOT13, TMEM70, SH3BGRL3, IFI30, SDCBP, H2AJ, UBD, OTOA, PMP22, NECTIN2, ABHD12, PPA1, MSR1, BAIAP2, ENOSF1, SDSL, CALHM6, GALM, CEBPA, DCTPP1, FABP3, ACTB, SCPEP1, RIPK2, IFI6, BCL2A1, STMN1, CD82, SLC40A1, LGALS3BP, TTYH3, SERPINB9, S100A10, GLUL, ZG16B, MARCKSL1, CHCHD6, NUCB2, LTA4H, CD9, GM2A, EIF5A, CRIP1, RGS1, VASP, PLBD2, CD36, FLNA, IRF7, MFSD12, GAS6, HM13, SPHK1, CAMK1, TNS3, NOTCH2NLB, HLA-DRB5, MX1, FUOM, PRDX4, ADAMDEC1, C1orf21, LTC4S, RAB13, CYB561A3, VAT1, GPNMB, SPARC, NCEH1, IFITM1, CTSB, BLVRB, SDC2, STAT1, AIM2, LITAF, CAVIN3, CLEC9A, LMNA, GPATCH4, IFI44L, SLC38A6, DNASE2, S100A11, RAB42, IL2RG, SMS, GSN, EMP2, CAPG, TUBB6, PLA2G7, TP53I3, FN1, ALAS1, LGALS1, ADAM8, ATOX1, FBP1, TREM2, MARCO, CAPN2, CMKLR1, APOE, PLAU, TMEM176A, COXFA4L3, DBI, CST3, JPT1, OLFML3, TSPAN4, TNFSF13, UPP1, ACAT2, DPEP2, MMD, EMP1, CTSL, IFIT1, GAPDH, MIF, SCD, APOC1, SLC31A1, ATP6V1F, PRDX1, CHST13, FTH1, C1QC, MPP1, NPL, PDLIM7, CSRP1, GPR84, HPSE, NLN, PLA2G15, ECM1, PSME2, MSMO1, MYO1E, S100A9, GBP4, GNPDA1, HSD3B7, ISG15, MCOLN1, GLMP, NTAN1, LILRA5, NDRG2, ASGR1, HMOX1, IFIT2, ATP6V0D1, NEK6, FPR3, S100A6, SPP1, SLC1A3, P2RY13, TBC1D2, TAGLN2, ACP2, LPL, TMEM176B, CA2, IDH1, CYSTM1, MGLL, IFI27, CD151, P2RY12, ALDH1A1, GSTP1, LGALS3, C5AR1, HLA-DQA2, FCGR3A, RSAD2, CD83, LILRA6, SLAMF8, CXCL10, KLHDC8B, CD109, P2RY11, SMPDL3A, CALU, HMGA1, OASL, P2RX4, TXNRD1, HAGHL, FGR, CSTB, CALR, NOP10, LILRB3, IDH2, PLAC8, TCN2, FXYD6, TREM1, HLA-DQB2, MMP14, TNF, VIM, P4HB, SDS, S100A4, LAMP1, CYCS, PIM3, SMCO4, SLC43A3, CTSA, LSP1, ANXA2, SIRPB1, CMPK2, GBP1, GCHFR, GNB4, RARRES1, PPIF, FAM20C, CTSK, GLIPR2, APOC2, UCP2, CD1A, CTSD, ICAM3, NUPR1, LY6E, SLC16A3, RAB7B, LIPA, LILRB4, ANKH, GYPC, MRC1, SLC11A1, CLN6, GSTO1, FABP5, DHRS9, GAS2L3, GRN, MRPL23, LAP3, GUSB, PLP2, SNX24, IFITM3, SELENOP, SEPTIN9, CYP27A1, RALA, CALM3, KCNJ5, LYZ, CCR6, FCN1, CEBPD, TAP1, WARS1, PLIN2, LRP1, SLC36A1
Column: 41467_2025_63935_MOESM4_ESM.xlsx-Mono-Unnamed_5

Paper: PMC12454658
